Paper: PMC1526454
Gene lists read by software from the paper's tables and supplementary files (Rummagene). Names were converted to human gene symbols, whatever the organism studied; row order is not kept.

Column: 1471-2156-7-38.nxml--Gene
Caption: in the family data (6 of which were significant in both data sets). Table **1**  Summary of single SNP results from case-control- and family-based testsFLJ10774ABTB2TRIM44SYT13NRXN2SUV420H1TMEM16APPFIA1STARD10P2RY2GARPLOC440057
Genes (9): STARD10, ABTB2, SYT13, ANO1, P2RY2, NRXN2, PPFIA1, KMT5B, TRIM44
